Paper: PMC11642893
Source: Rummagene, which extracts columns of genes from supplementary tables. Genes are given as human symbols even where the study used another organism, and not in the table's order.

Column: ijms-25-13229.nxml-Table_1-Gene_Name
Genes (29): ACY3, ALDH1B1, CABP1, CCND3, CD4, CR2, CXCR3, DLX2, ENO2, FRMD4A, GPR162, GSC, HS3ST3B1, JAG1, KLHL29, MAF, MAGEA10, MAL, MTUS1, MXD3, P2RY1, P3H3, PTMS, RAB27B, SLC49A3, SORBS2, VEGFA, WWC1, YBX2
